Paper: PMC12669102
Gene lists read by software from the paper's tables and supplementary files (Rummagene). Names were converted to human gene symbols, whatever the organism studied; row order is not kept.

Column: fcell-13-1682283.nxml-TABLE_1-Type
Genes (12): YTHDF2, HNRNPA2B1, METTL14, VIRMA, ALKBH1, YTHDC1, WTAP, METTL16, YTHDF3, RBM15B, YTHDC2, ALKBH5
